Gene lists read by software from the paper's tables and supplementary files (Rummagene). Names were converted to human gene symbols, whatever the organism studied; row order is not kept.

Genes (5): BRD3, ERG, FOXP1, HOXB13, RB1
Column: v1.xml-Table_1-Antigen

Paper: PMC7127960
